Source: Rummagene, which extracts columns of genes from supplementary tables. Genes are given as human symbols even where the study used another organism, and not in the table's order.

Genes (5): KCNJ1, KCNJ10, KCNJ11, KCNJ13, KCNJ2
Column: v1.xml-Table_1-Gene

Paper: PMC3253982
